Gene lists read by software from the paper's tables and supplementary files (Rummagene). Names were converted to human gene symbols, whatever the organism studied; row order is not kept.

Genes (1050): AARS1 AASDHPPT AATF ABCE1 ABCF1 ABCF2 ABRACL ACADM ACAT1 ACAT2 ACIN1 ACLY ACO2 ACP1 ACTB ACTBL2 ACTG1 ACTL6A ACTN4 ACTR2 ADRM1 AFF4 AGPAT1 AGPS AHCY AIFM1 AIMP1 AIMP2 AK2 ALDH18A1 ALDH1A2 ALDOA ALKBH5 AMFR ANAPC7 ANP32B ANXA1 ANXA11 ANXA7 AP3B1 AP3D1 AP3M1 APEX1 API5 APRT ARAP1 ARGLU1 ARHGAP1 ARHGDIA ARHGEF2 ARID3A ARL6IP4 ARL8B ARPC3 ARPC4 ASNS ATF6 ATG3 ATIC ATP1A1 ATP2A3 ATP5F1A ATP5F1B ATP5F1C ATP5ME ATP5MF ATP5PB ATP5PD ATP5PO ATP6V1A ATP6V1B2 ATP6V1E1 ATXN2L AUP1 BAG2 BAG6 BAX BCAP31 BCAS2 BCLAF1 BLVRB BOLA2 BRIX1 BSG BTF3 BTK BUB3 BUD23 BZW2 C12orf43 C1QBP C1orf35 C1orf52 C8orf33 C9orf78 CAD CALCOCO2 CALM1 CALU CANX CAP1 CAPNS1 CAPRIN1 CAPZB CARM1 CAT CAVIN2 CBS CCAR2 CCDC124 CCDC50 CCHCR1 CCNA2 CCNB1 CCNL2 CCT2 CCT3 CCT4 CCT5 CCT6A CCT7 CCT8 CDC23 CDC37 CDC42 CDC5L CDC73 CDK1 CDK12 CDK13 CDK6 CDV3 CELF2 CENPF CENPH CEP170 CEP43 CFL1 CHCHD3 CHD4 CHN2 CHORDC1 CIRBP CKAP5 CKB CLASRP CLIC1 CLNS1A CLPTM1L CLTC CNBP CNN2 CNOT11 CNOT2 COLGALT1 COMMD9 COPA COPE COPS3 COPZ1 CORO1B CORO1C COX4I1 COX5B CPNE1 CPSF6 CPSF7 CREG1 CRKL CS CSDE1 CSE1L CSNK2B CTCFL CTNNA1 CTNNA2 CTNNB1 CTTN CUL1 CUTA CWC22 CWC25 CWF19L2 DARS1 DAZAP1 DBNL DCPH1 DCTN2 DDOST DDX1 DDX17 DDX18 DDX19B DDX20 DDX21 DDX23 DDX24 DDX42 DDX46 DDX49 DDX5 DDX50 DDX56 DDX6 DECR1 DEK DHX15 DHX16 DHX38 DHX9 DIAPH1 DKC1 DLD DLGAP5 DNAJA1 DNAJA2 DNAJA3 DNAJC19 DNAJC2 DNAJC7 DNAJC8 DNM1L DPY30 DRAP1 DYNC1I2 DYNC1LI1 EBNA1BP2 ECH1 ECI1 EDC4 EDF1 EEF1A2 EEF1B2 EEF1D EEF1E1 EEF1G EEF2 EFTUD2 EHD1 EHMT2 EIF2AK2 EIF2B3 EIF2S1 EIF2S2 EIF3A EIF3B EIF3D EIF3F EIF3G EIF3H EIF3I EIF3J EIF3K EIF3M EIF4A3 EIF4B EIF4G1 EIF4G2 EIF4H EIF5 EIF5B EIF6 ELAVL1 ELL ELOA ELOB ELOVL1 EMD ENO1 EPB41L2 EPRS1 EPS15 ERAL1 ERCC3 ERP29 ERP44 ESYT1 ETF1 EWSR1 EXOSC3 EXOSC4 EZR FAH FARSA FASN FAU FECH FEN1 FH FIP1L1 FKBP1A FKBP4 FLNA FLNB FLNC FLOT1 FSCN1 FTL FUBP1 FUBP3 FUS FXR1 G6PD GAK GANAB GAPDH GART GDI2 GEMIN7 GET4 GGA2 GIGYF2 GLO1 GLRX3 GLUL GMPS GNL1 GORASP2 GOSR2 GOT1 GOT2 GPATCH4 GPI GPKOW GRHPR GRIPAP1 GRWD1 GSE1 GSR GSTP1 GTF2E2 GTF2F1 GTF3C3 GTPBP1 GTPBP4 H1-10 H1-2 H1-3 H1-4 H1-5 H4C1 HACL2 HADH HADHA HADHB HAT1 HBE1 HBG1 HBG2 HBZ HCFC1 HDAC2 HDLBP HEMGN HIBADH HK1 HMBS HMGB1 HMGB2 HMGCS1 HMMR HNRNPA2B1 HNRNPA3 HNRNPAB HNRNPC HNRNPD HNRNPDL HNRNPF HNRNPH1 HNRNPH3 HNRNPK HNRNPL HNRNPM HNRNPR HNRNPU HNRNPUL1 HP1BP3 HPRT1 HSD17B10 HSDL2 HSP90AA1 HSP90AB1 HSP90B1 HSPA1A HSPA4 HSPA5 HSPA8 HSPA9 HSPB1 HSPBP1 HSPD1 HSPE1 HUWE1 HYOU1 IARS1 IDH1 IGF2BP1 IGF2BP3 IK IKBKG ILF2 ILF3 IMMT IMPDH2 IPO4 IPO5 IPO7 IPO9 IQGAP1 IRF2BP2 ISOC2 ISYNA1 ITPA JMJD1C JUP KARS1 KAT8 KATNAL2 KDM1A KHDRBS1 KHSRP KIAA0586 KIDINS220 KIFC1 KLF3 KNOP1 KPNA2 KPNA3 KPNB1 KRT2 KTN1 LAMTOR1 LAP3 LARP1 LARS1 LASP1 LBR LDHA LDHB LLPH LMNA LMNB1 LONP1 LRPPRC LRRC47 LRRC59 LSM2 LSM5 LTV1 LUC7L2 LUC7L3 LYAR LYPLA1 LYPLAL1 MAGEC1 MAGED2 MAGOHB MAN1A1 MAP1B MAP4 MAPK1 MAPRE1 MARCKSL1 MAT2A MAT2B MATR3 MBNL1 MCM2 MCM3 MCM4 MCM6 MCM7 MDH1 MDH2 MDN1 MED1 MED15 MED19 MIF MPP1 MRE11 MROH6 MRPL12 MRPL2 MRPL34 MRPS30 MRPS31 MRPS33 MRPS34 MRPS7 MRTO4 MSH2 MSH6 MSN MTCH2 MTDH MTHFD1 MTHFD2 MTOR MTPN MTREX MYH10 MYH9 MYL4 NACA NAF1 NAMPT NAP1L1 NAP1L4 NARS1 NASP NAT10 NCAPD2 NCBP1 NDFIP1 NDUFA5 NDUFB9 NDUFS8 NDUFV2 NGDN NGLY1 NHERF1 NIFK NIPBL NME1 NMT1 NOLC1 NONO NOP53 NOP56 NOP58 NOPCHAP1 NOSIP NPM1 NPM3 NRDE2 NSUN5 NTPCR NUCB1 NUCKS1 NUCLEOLIN NUDC NUDCD3 NUMA1 NUP155 NUP188 NUP214 NUP35 NUSAP1 NUTF2 OAT OCIAD1 OGA OGT OLA1 OSBPL9 P4HB PA2G4 PABPC1 PABPN1 PAFAH1B2 PAFAH1B3 PAICS PAK2 PARK7 PARP1 PBRM1 PC PCBP1 PCBP2 PCF11 PCGF6 PCMT1 PCNA PDAP1 PDCD5 PDCD6 PDCD6IP PDE5A PDHB PDIA3 PDIA4 PDIA6 PDLIM1 PDLIM5 PDS5A PFAS PFDN2 PFDN5 PFKL PFN1 PGD PGK1 PHB1 PHB2 PHGDH PHLPP1 PHPT1 PICALM PKD1 PKM PKMYT1 PLEKHA5 PLIN3 PLP2 PMPCA PMPCB PNISR PNN PNP POLE3 POLR1F POLR1G POLR2E POLR2H POLRMT POMP POR PPIA PPIB PPID PPIG PPIH PPIL4 PPM1G PPP1CA PPP1CB PPP1R11 PPP2R1A PQBP1 PRAME PRDX1 PRDX2 PRDX3 PRDX4 PRDX5 PRDX6 PRKAR2A PRKDC PRMT5 PRP4K PRPF19 PRPF38A PRPF38B PRPF40A PRPF6 PRRC2C PSAP PSAT1 PSMA2 PSMA3 PSMA4 PSMA5 PSMA6 PSMB1 PSMB2 PSMB3 PSMB4 PSMB5 PSMB6 PSMB7 PSMC1 PSMC2 PSMC3 PSMC4 PSMC5 PSMC6 PSMD1 PSMD11 PSMD12 PSMD13 PSMD14 PSMD2 PSMD3 PSMD4 PSMD5 PSMD7 PSMD8 PSME3 PSME3IP1 PSMF1 PSMG1 PSMG2 PSMG3 PSPC1 PTBP1 PTPRC PTRH2 PUF60 PYCR1 PYCR2 QKI RAB10 RAB11FIP1 RAB1A RAB2A RAB5C RAB7A RAB8A RABL6 RACK1 RAD23B RAD50 RAD51AP1 RAN RANBP1 RANBP3 RANGAP1 RARS1 RBM10 RBM14 RBM25 RBM27 RBM28 RBM3 RBM34 RBM39 RBM42 RBM7 RBMX2 RCC1 RCC2 RCSD1 RDH13 REEP6 REXO2 RFC1 RFC2 RHOG RIF1 RIOK1 RNASET2 RNH1 RNPS1 RO60 RPA2 RPA3 RPAP1 RPL10A RPL11 RPL12 RPL13 RPL13A RPL14 RPL15 RPL17 RPL18 RPL18A RPL19 RPL21 RPL22 RPL23 RPL23A RPL24 RPL27 RPL27A RPL28 RPL29 RPL3 RPL30 RPL31 RPL32 RPL34 RPL35A RPL36 RPL37A RPL38 RPL4 RPL5 RPL6 RPL7 RPL7A RPL8 RPL9 RPLP1 RPLP2 RPN1 RPP30 RPS11 RPS12 RPS13 RPS14 RPS15 RPS15A RPS16 RPS18 RPS19 RPS2 RPS20 RPS21 RPS23 RPS24 RPS25 RPS28 RPS3 RPS3A RPS5 RPS6 RPS7 RPS8 RPS9 RPSA RRM1 RRM2 RRP12 RSL1D1 RSRC1 RSRC2 RTN3 RTN4 RTTN RUVBL1 RUVBL2 S100A11 SAFB SART1 SASS6 SCAF8 SCAND1 SCD SCFD1 SDCBP SDHA SEC13 SEC22B SEC23B SEC24C SEC31A SEC61B SEC61G SERBP1 SERPINB6 SERPINH1 SF1 SF3A1 SF3A2 SF3A3 SF3B1 SF3B2 SF3B3 SF3B4 SFPQ SFXN1 SGTA SHMT2 SLC1A5 SLC25A13 SLC25A3 SLC25A5 SLC3A2 SLC4A2 SLC7A5 SLTM SLU7 SMAP2 SMARCA4 SMARCAD1 SMARCC1 SMC1A SMC2 SMC4 SNAP23 SNAP29 SND1 SNRNP200 SNRNP27 SNRNP70 SNRPD1 SNRPD2 SNRPD3 SNRPE SNRPG SNTA1 SNUPN SNW1 SON SPAG7 SPC24 SPDL1 SPN SPR SPTB SPTLC1 SPTY2D1 SQSTM1 SREK1 SRP14 SRP54 SRP68 SRP72 SRP9 SRPRA SRRM1 SRRM2 SRSF1 SRSF11 SRSF2 SRSF3 SRSF4 SRSF5 SRSF6 SRSF7 SS18 SS18L1 SSB SSBP1 SSRP1 STAT3 STAT5A STIP1 STMN1 STMN2 STOM STOML2 STX7 SUB1 SURF4 SYAP1 SYF2 SYNCRIP TAF15 TAF5 TAGLN2 TALDO1 TARDBP TARS1 TAX1BP1 TBC1D10B TBCA TBCE TBK1 TCEA1 TCOF1 TCP1 TERF2IP TFCP2 TFRC TGM2 THOC1 THOC2 THOC3 THOC6 THRAP3 TIA1 TIMM17A TIMM50 TJP1 TJP2 TKT TLE3 TLN1 TMEM258 TMPO TMSB4X TNPO1 TOM1 TOMM22 TOMM34 TOMM70 TOP1 TOP2A TPI1 TPM3 TPM4 TPR TPT1 TRA2A TRA2B TRAP1 TRIM24 TRIM25 TRIM28 TRIP6 TRMT112 TRPC4AP TRPV6 TSNAX TSPYL2 TSR1 TTK TTLL12 TUBA1B TUBA1C TUBA4A TUBB TUBB3 TUBB6 TUBB8 TUFM TXN TXNIP TYMS U2AF1 U2AF2 U2SURP UAP1 UBA1 UBAP2 UBAP2L UBE2K UBE2L3 UBE2S UBE2V2 UBR3 UBR5 UBXN1 UFD1 UGGT1 UNC45A UQCRC2 UROD USP10 USP14 USP5 UTP14A VAMP7 VAPA VARS1 VASP VAT1 VCL VCP VIM VPS4A VTA1 WAC WARS1 WBP11 WDR36 XBP1 XPO1 XPO5 XRCC5 XRCC6 YARS1 YBX3 YWHAB YWHAE YWHAG YWHAH YWHAQ YWHAZ ZC3H15 ZC3H4 ZNF207 ZNF622 ZNF706 ZPR1 ZRANB2 ZYX
Column: pnas.1707514115.sd01.xlsx-OPP-ID_ProteinGroups-Unnamed_2

Genes (988): AARS1 ABCE1 ABCF1 ABCF2 ABHD14B ABRACL ACADM ACAT1 ACLY ACO2 ACP1 ACSL3 ACTB ACTBL2 ACTC1 ACTG1 ACTN4 ACTR2 ACTR3 ADH5 ADRM1 ADSL AHCY AHSA1 AIFM1 AIMP1 AIMP2 AK2 AKAP8L ALB ALDH2 ALDH9A1 ALDOA ANP32A ANP32B ANP32E ANXA11 ANXA2 ANXA5 ANXA6 ANXA7 AP1B1 AP1G1 AP2A1 AP3B1 APEH APEX1 APOE APRT ARCN1 ARF3 ARF4 ARHGDIA ARHGEF2 ARID3A ARL1 ARPC3 ARPC4 ASNS ATAD3A ATAD3B ATIC ATP1A1 ATP1B3 ATP2A2 ATP2A3 ATP2B1 ATP5F1A ATP5F1B ATP5F1C ATP5MF ATP5MK ATP5PB ATP5PD ATP5PO ATP6V1G1 ATXN10 ATXN2L AUP1 BAG2 BAG6 BANF1 BAX BHLHE40 BLMH BLVRB BRAT1 BRIX1 BSG BUB3 BZW2 C11orf98 C1QBP CAB39 CACYBP CAD CALCOCO2 CALM1 CALR CAND1 CANX CAP1 CAPN1 CAPRIN1 CAPZA1 CAPZB CBS CBX3 CCAR2 CCT2 CCT3 CCT4 CCT5 CCT6A CCT7 CCT8 CDC37 CDC42 CDC45 CDK1 CDK6 CDKAL1 CELF2 CFL1 CHCHD3 CHD4 CHORDC1 CISD2 CKAP5 CKB CLIC1 CLNS1A CLTC CMBL CNBP CNN2 CNOT1 COMT COPA COPB1 COPB2 COPE COPG1 COPG2 COPS2 COPS3 COPS4 COPZ1 CORO1B CORO1C CORO7 COX5A COX5B COXFA4 CPSF2 CPSF6 CRKL CRYZ CS CSDE1 CSE1L CSNK2A1 CSNK2A2 CSTB CTNNB1 CTPS1 CUL1 CUL4A CYB5R3 CYRIB DAD1 DAP3 DARS1 DAZAP1 DBN1 DCAF7 DCD DCTN1 DDOST DDX1 DDX17 DDX19A DDX21 DDX39B DDX3X DDX42 DDX46 DDX5 DDX6 DECR1 DEK DERL1 DHCR24 DHCR7 DHX15 DHX30 DHX36 DHX9 DIAPH1 DIS3 DLAT DLD DNAAF5 DNAJA1 DNAJA2 DNAJB1 DNAJC2 DNAJC7 DNAJC9 DNMT1 DUT DYNC1H1 EBNA1BP2 ECI1 ECPAS EDC4 EEF1A1 EEF1B2 EEF1D EEF1E1 EEF1G EEF2 EFTUD2 EIF2B1 EIF2B4 EIF2S1 EIF2S2 EIF2S3 EIF3A EIF3B EIF3C EIF3D EIF3E EIF3G EIF3H EIF3I EIF3J EIF3L EIF3M EIF4A1 EIF4G1 EIF4G2 EIF4H EIF5A EIF5B EIF6 ELAVL1 ENO1 EPB41 EPB41L2 EPRS1 EPS15 ERAL1 ERLIN2 ERP29 ERP44 ESD ESYT1 ETF1 EWSR1 EXOC2 EXOC4 EXOSC10 EXOSC3 EXOSC4 EZR FAF2 FANCI FARSA FARSB FASN FASTKD4 FAU FEN1 FH FKBP4 FKBP5 FKBP8 FLG2 FLNA FLNB FLNC FRG1 FSCN1 FUBP1 FUS G3BP1 GALC GANAB GAPDH GART GCN1 GDI2 GEMIN2 GET4 GFM1 GIGYF2 GLB1 GLMN GLOD4 GLUD1 GMPS GNAI2 GNB1 GNL2 GNL3 GOT2 GP1BB GPI GRPEL1 GRWD1 GSR GSS GSTO1 GSTP1 GTF2F1 GTF2I GTF3C5 GTPBP4 H1-10 H1-2 H1-3 H1-4 H1-5 H2AC11 H2AZ1 H2BC12 H4C1 HACD3 HADH HADHA HADHB HAT1 HBE1 HBG1 HBG2 HBZ HCFC1 HDAC1 HDGF HDGFL2 HDLBP HEATR1 HGH1 HIC2 HIGD1A HK2 HMGB1 HMGB2 HMGB3 HNRNPA0 HNRNPA1 HNRNPA2B1 HNRNPA3 HNRNPAB HNRNPC HNRNPD HNRNPDL HNRNPF HNRNPH1 HNRNPK HNRNPL HNRNPM HNRNPR HNRNPU HP1BP3 HPRT1 HSD17B10 HSD17B11 HSD17B12 HSD17B4 HSP90AA1 HSP90AB1 HSP90B1 HSPA1A HSPA1L HSPA4 HSPA4L HSPA5 HSPA6 HSPA8 HSPA9 HSPB1 HSPBP1 HSPD1 HSPE1 HSPH1 HUWE1 HYOU1 IARS1 IARS2 IDE IDH1 IFITM1 IGF2BP1 IGF2BP3 ILF2 ILF3 IMMT IMPDH2 IPO4 IPO5 IPO7 IPO9 IQGAP1 IQGAP2 ISYNA1 JAGN1 KARS1 KEAP1 KHSRP KIF2A KIF2C KIF5B KLC1 KPNA2 KPNA3 KPNA5 KPNB1 KRT1 KRT10 KRT13 KRT14 KRT16 KRT2 KRT4 KRT5 KRT6A KRT6B KRT6C KRT78 KRT9 LAMTOR1 LAP3 LARP1 LARP4 LARS1 LAS1L LASP1 LBR LCP1 LDHA LDHB LMAN2 LMNB1 LONP1 LRPPRC LRRC47 LRRC59 LSM12 LUC7L LUC7L2 LUC7L3 LYAR LYPLA1 MAGEC1 MAP4 MAP7D1 MAPK1 MAPRE1 MAT2A MAT2B MATR3 MCM2 MCM3 MCM4 MCM5 MCM6 MCM7 MDH1 MDH2 MDN1 MGST1 MGST2 MGST3 MIF MOGS MPDU1 MRPS14 MRPS27 MRPS5 MRPS9 MRTO4 MSH2 MSH6 MSN MT-ATP6 MTA2 MTCH2 MTDH MTHFD1 MTPN MTREX MYBBP1A MYH10 MYH9 MYL4 NAA10 NAA50 NACA NAP1L1 NAP1L4 NARS1 NASP NCAPD2 NCAPG NCAPH NCBP1 NDUFB9 NDUFS1 NDUFS2 NLRP2 NME1 NMT1 NNT NOLC1 NOM1 NOP9 NPEPPS NPM1 NPM3 NRDC NSUN2 NUCLEOLIN NUDC NUP155 NUP205 NUP210 NUP50 OLA1 OSBP OSBP2 OSTC OXSR1 P4HB PA2G4 PABPC1 PABPC4 PABPN1 PAFAH1B2 PAFAH1B3 PAICS PAK2 PARK7 PARP1 PC PCBP1 PCBP2 PCK2 PCMT1 PCNA PDAP1 PDCD6 PDCD6IP PDHA1 PDHB PDIA3 PDIA4 PDIA6 PDLIM1 PDS5A PEBP1 PELP1 PEPD PES1 PFAS PFDN2 PFKL PFKM PFN1 PGAM1 PGAM5 PGD PGK1 PHB1 PHB2 PHGDH PICALM PITPNB PKM PLIN3 PNP POLD1 POLD3 POLR2A POLR2B POLRMT PPA1 PPIA PPIB PPID PPM1G PPME1 PPP1CA PPP1CB PPP2CA PPP2R1A PPP2R2A PPP5C PRAME PRDX1 PRDX2 PRDX3 PRDX4 PRDX6 PREP PRKDC PRMT1 PRMT5 PRPF19 PRPF38B PRPF40A PRPS2 PSAT1 PSMA1 PSMA3 PSMA4 PSMA5 PSMA6 PSMA7 PSMB1 PSMB2 PSMB3 PSMB5 PSMB6 PSMC1 PSMC2 PSMC3 PSMC5 PSMC6 PSMD1 PSMD11 PSMD12 PSMD14 PSMD2 PSMD3 PSMD4 PSMD5 PSMD6 PSME1 PSME3 PSMG1 PTBP1 PTCD3 PTDSS1 PTGES3 PTMA PTTG1IP PUF60 PYCR1 PYCR2 RAB10 RAB11A RAB14 RAB1B RAB2A RAB5C RAB7A RAB8A RAC2 RACK1 RAD23B RAN RANBP1 RANBP2 RANGAP1 RAP1B RARS1 RBBP4 RBBP7 RBM39 RBMX RCC1 RCC2 RCSD1 RER1 RFC1 RHOXF2B RNPEP RO60 RPL10 RPL10A RPL11 RPL12 RPL13 RPL13A RPL14 RPL15 RPL17 RPL18 RPL18A RPL19 RPL21 RPL22 RPL23 RPL23A RPL24 RPL26 RPL27 RPL27A RPL28 RPL29 RPL3 RPL30 RPL31 RPL32 RPL34 RPL35 RPL35A RPL36 RPL36AL RPL37A RPL38 RPL4 RPL5 RPL6 RPL7 RPL7A RPL8 RPL9 RPLP0 RPLP1 RPLP2 RPN1 RPN2 RPRD1A RPS10 RPS11 RPS12 RPS13 RPS14 RPS15A RPS16 RPS17 RPS18 RPS2 RPS21 RPS23 RPS24 RPS25 RPS26 RPS27 RPS27A RPS28 RPS3 RPS3A RPS4X RPS5 RPS6 RPS8 RPS9 RPSA RRBP1 RRM1 RRP1B RSL1D1 RTCB RTF1 RTN4 RTRAF RUVBL1 RUVBL2 S100A11 SAFB SAMM50 SAR1A SART3 SCFD1 SDHA SEC11A SEC23A SEC23B SEC31A SEC61A1 SERBP1 SERPINH1 SET SF1 SF3A3 SF3B1 SF3B2 SFPQ SFXN1 SGTA SHMT2 SKP1 SLC16A1 SLC1A5 SLC25A1 SLC25A10 SLC25A11 SLC25A12 SLC25A13 SLC25A3 SLC25A4 SLC25A5 SLC25A6 SLC2A1 SLC2A3 SLC38A5 SLC3A2 SLC5A6 SLC7A5 SLIRP SLU7 SMARCA4 SMARCC1 SMC2 SMC4 SMN1 SNAP29 SND1 SNRNP200 SNRNP27 SNRPB SNRPD2 SNRPG SNX5 SOAT1 SOD2 SON SPCS2 SPCS3 SPTAN1 SQSTM1 SREK1 SRM SRP14 SRP68 SRP72 SRP9 SRPK1 SRRM2 SRRT SRSF1 SRSF11 SRSF2 SRSF3 SRSF4 SRSF5 SRSF6 SRSF7 SSB SSR3 SSR4 SSRP1 ST13 STAT1 STAT3 STAT5A STAT5B STIP1 STMN1 STOML2 STRAP STT3A SUB1 SUCLA2 SUGT1 SUMO3 SURF4 SYAP1 SYNCRIP SYPL1 TAGLN2 TALDO1 TARDBP TARS1 TBCA TCOF1 TCP1 TECR TFB2M TFRC THOC2 TIMM23 TIMM44 TIMM50 TK1 TKT TLN1 TM9SF2 TMEM33 TMEM41A TMEM70 TMEM97 TMPO TMX1 TNPO1 TNPO3 TOMM22 TOMM40 TOMM70 TOP1 TOP2A TOP2B TOR1AIP1 TPI1 TPM3 TPP2 TPR TPT1 TRAP1 TRIM25 TRIM28 TRIM71 TRIP13 TRMT1 TRMT2A TSN TSR1 TUBA1A TUBA1B TUBA1C TUBA4A TUBAL3 TUBB TUBB2A TUBB3 TUBB4A TUBB4B TUBB6 TUBB8 TUFM TXN TXNRD1 TYMS U2AF1 U2AF2 U2SURP UBA1 UBA2 UBAC1 UBE2D3 UBE2E1 UBE2K UBE2L3 UBE2N UBR5 UCHL5 UMPS UPF1 UQCRC1 UQCRC2 USO1 USP10 USP14 USP15 USP5 UTP15 VAPA VARS1 VBP1 VCL VCP VDAC1 VDAC2 VDAC3 VIM VPS35 VTA1 WARS1 WDR1 WDR77 XPO1 XPO5 XPO7 XPOT XRCC5 XRCC6 XRN2 YARS1 YBX1 YBX3 YWHAB YWHAE YWHAG YWHAH YWHAQ YWHAZ ZC3H4 ZC3HAV1 ZCCHC3 ZMPSTE24 ZNF141 ZNF207 ZRANB2 ZW10
Column: pnas.1707514115.sd02.xlsx-Full_report-Unnamed_2

Genes (216): ABCF1 ACAT1 ACLY ACO2 ACSL3 AIFM1 AK2 ATAD3A ATIC ATP2A2 ATP5F1B ATP5F1C ATP5MF BAG6 C1QBP CAD CAND1 CANX CAP1 CCT6A CDK1 CKAP5 CLIC1 CNBP COMT COPG1 CORO1C CPSF6 CRKL CS CSE1L DDX17 DDX3X DEK DHX30 DHX9 DIAPH1 DUT EEF1B2 EIF2S2 EIF2S3 EIF3B EIF3D EIF3G EIF4G1 EIF5A EPB41 ERP29 EZR FARSA FH FKBP4 FLNB FLNC FSCN1 FUBP1 GART GCN1 GDI2 GMPS GNL3 GP1BB GPI GTF2F1 GTF3C5 GTPBP4 H2AC11 H4C1 HADHA HNRNPA2B1 HNRNPC HNRNPDL HNRNPF HNRNPH1 HNRNPL HSD17B10 HSPB1 HYOU1 IGF2BP1 IGF2BP3 IMPDH2 IPO4 IPO5 IPO9 KHSRP KIF5B KPNA2 LARS1 LMNB1 LRRC47 LRRC59 LUC7L2 LUC7L3 LYAR MAPK1 MATR3 MCM4 MCM6 MDH1 MIF MSH2 MSN MTA2 MTDH MYBBP1A NACA NASP NME1 NMT1 NPEPPS NPM1 PABPC1 PCBP1 PCBP2 PCK2 PDCD6IP PDIA3 PEBP1 PFAS PGAM1 PGD PGK1 PHB1 PPP2CA PPP2R1A PRAME PRDX6 PSMA7 PSMD1 PSMD2 PSMD5 PTBP1 PTCD3 PTGES3 RAB1B RAB7A RARS1 RCC2 RPL10 RPL10A RPL15 RPL17 RPL19 RPL21 RPL26 RPL31 RPL36AL RPL38 RPLP2 RPS10 RPS11 RPS12 RPS15A RPS16 RPS17 RPS23 RPS24 RPS26 RPS27 RPS27A RPS3A RUVBL2 SDHA SERBP1 SERPINH1 SET SF1 SF3B2 SFPQ SFXN1 SGTA SLC25A11 SLC25A13 SLC25A3 SLC25A4 SLC3A2 SLIRP SMARCC1 SNRPD2 SON SRP68 SRP72 SRRM2 SRSF1 SRSF2 SRSF5 SSB SSRP1 STMN1 SUB1 SYNCRIP TAGLN2 TALDO1 TARS1 TCP1 TFRC TKT TMEM33 TNPO1 TOMM70 TOP1 TPM3 TPP2 TRIM28 TUBA1C UBA1 UBR5 VCL VCP WARS1 XRCC5 YARS1 YBX1 YWHAQ YWHAZ ZC3HAV1
Column: pnas.1707514115.sd02.xlsx-Filtered_hits-Unnamed_2; pnas.1707514115.sd02.xlsx-Fold_change_calculations-Unnamed_2

Paper: PMC5877968
